Paper: PMC9445988 (part 5 of 6)
Source: Rummagene, which extracts columns of genes from supplementary tables. Genes are given as human symbols even where the study used another organism, and not in the table's order.

Column: Table_3.XLSX-MDD-BP_PFC_black-Table_S3_MDD-BP_PFC_black_module_genes
Caption: kME| > 0.8 to screen genes in tissue-specific modules (Supplementary Figures 2, 3 and **Supplementary Table 3**)  Click here for additional data file
Genes (1210): A1CF, A4GALT, A4GNT, AACS, AADAC, ABCA4, ABCB9, ABCC6, ABCC9, ABHD14A, ABLIM1, ACADS, ACAT2, ACE, ACE2, ACLY, ACOT11, ACOT7, ACOT8, ACRV1, ACSBG1, ACTL7A, ACTN2, ACTN3, ACTR10, ACTR1B, ACTRT2, ACY1, ACYP1, ACYP2, ADAM12, ADAMTS13, ADAMTS8, ADH1C, ADRA2C, ADRM1, AFP, AGPAT2, AGPAT5, AGRP, AGTR1, AGTR2, AHSA1, AHSG, AIPL1, AK5, AKAP3, AKAP7, AKR1C2, ALG1, ALLC, AMELY, AMIGO2, ANAPC13, ANGPT4, ANGPTL4, ANKLE1, ANKMY2, ANKRD36, ANKRD7, ANKS6, ANXA10, ANXA7, AOX1, AP1B1, AP1M2, AP4S1, APEX1, APOH, APOLD1, APTX, AQP6, ARFRP1, ARG2, ARHGAP27, ARHGAP28, ARHGEF3, ARID1B, ARID2, ARL10, ARL14, ARL2BP, ARL8A, ARMC1, ARPC5L, ARR3, ARSF, ARSL, ART3, ART4, ASB13, ASB16, ASB6, ASPRV1, ATAD3C, ATF3, ATG16L1, ATG4B, ATG5, ATOH1, ATP5F1C, ATP5F1D, ATP5MC1, ATP5PB, ATP5PF, ATP5PO, ATP6AP2, ATP6V0D1, ATP6V1A, ATXN7L2, AURKC, AVIL, AVPI1, AZGP1, B3GAT1, B3GNT3, B3GNT4, B4GALT4, BAIAP2, BAP1, BARX2, BATF3, BBX, BCAP29, BCAT1, BCS1L, BDKRB1, BEST2, BEST4, BFSP1, BMP2, BMP3, BMP4, BMP7, BNIP1, BTBD7, BTBD9, BTC, BTG4, BZW2, C12orf57, C15orf40, C19orf33, C1GALT1, C1QA, C1QL1, C1QTNF1, C1QTNF5, C1orf122, C6, C8B, C8orf58, CA7, CACNA2D2, CACNA2D3, CACNG6, CALCRL, CALHM6, CAMK2G, CAMKV, CAPN9, CAPNS1, CARD10, CARS1, CASQ1, CATSPERB, CAVIN1, CBLB, CBR1, CCDC102B, CCDC70, CCDC77, CCDC81, CCDC87, CCDC90B, CCKAR, CCL22, CCN4, CCNB2, CCNC, CD1E, CD209, CD83, CDC6, CDH12, CDH13, CDH17, CDH19, CDH3, CDH6, CDH8, CDK5, CDYL, CECR2, CENPI, CENPN, CENPQ, CEP290, CER1, CETN1, CETN3, CFB, CFHR5, CFI, CFTR, CHCHD2, CHD7, CHIA, CHMP1B, CHMP2B, CHMP5, CHPF, CHRM3, CHRM4, CHRM5, CHRNA2, CHST3, CIDEA, CITED1, CLCF1, CLCN1, CLDN10, CLDN16, CLDN18, CLDN4, CLDN6, CLGN, CLIC2, CLOCK, CLTA, CLXN, CNIH3, COL11A2, COL14A1, COL21A1, COL28A1, COL4A6, COL5A3, COL9A1, COMMD10, COPS4, COX4I1, COX5A, COX6C, COX7A2, COX7B, COXFA4, CPB1, CPN1, CREB3L3, CREBBP, CRH, CRHBP, CRISP2, CRYBB1, CRYBG2, CRYGA, CRYGD, CSHL1, CSN1S1, CSPG4, CST1, CTNNBIP1, CTRC, CUBN, CUL5, CXCL13, CXCL14, CXXC4, CYB561D1, CYFIP2, CYP11B2, CYP26B1, CYP2C19, CYP3A4, CYP4B1, CYP4F11, CYP4F12, CYP7A1, DAAM1, DAAM2, DACH1, DAG1, DARS2, DBH, DBN1, DCHS2, DCST2, DCTN3, DCX, DDN, DDR1, DEFB126, DENND1A, DENR, DERL2, DHPS, DHRS2, DIO1, DIO2, DIO3, DLG5, DLGAP3, DNAI1, DNAI4, DNAJB14, DOC2A, DOCK6, DOK5, DPF1, DPY19L1, DPY19L4, DRD1, DRP2, DSCC1, DSG1, DSG3, DUSP14, DUSP15, DUSP21, DYNC2LI1, DYNLT3, E2F8, EBAG9, ECHS1, EDA, EDA2R, EDAR, EDN1, EDNRA, EFNA3, EFNB3, EGFL7, EHD2, EI24, EIF1B, EIF2S2, EIF4EBP2, EIF5A2, ELK1, ELOVL6, EMX1, EMX2, ENPEP, ENPP1, ENPP4, ENY2, EPB41, EPC1, EPHA2, EPHB2, EPHX1, EPYC, ERGIC3, ERLIN2, ESD, ESM1, ETF1, EVC, EXO1, EXOSC10, EXOSC4, EXTL1, EXTL2, EYA4, F13B, F8, FAM50B, FAM90A1, FANCL, FARP1, FASTKD3, FBP2, FBXL18, FBXO21, FBXO34, FBXW11, FBXW7, FDX1, FERMT3, FEZ2, FGB, FGF13, FGF21, FGF6, FGFR4, FHL1, FIBP, FIS1, FKBP9, FKBPL, FLG, FLRT1, FLRT2, FMOD, FNDC8, FOXJ1, FOXL1, FOXP1, FOXS1, FRS3, FSHR, FST, FSTL3, FTCD, FTHL17, FURIN, GABARAPL1, GABARAPL2, GABRA5, GABRR1, GABRR2, GALE, GALNT11, GALNT8, GCAT, GCK, GCLC, GDF3, GDF5, GDPD2, GFOD1, GFRA2, GGPS1, GHITM, GHR, GINS2, GIT2, GJA4, GJB1, GK2, GLB1L2, GLI3, GLMN, GLO1, GLP2R, GLYAT, GMNN, GNPTAB, GPD1L, GPHB5, GPNMB, GPR155, GPR21, GPR4, GPR45, GPR78, GPX3, GRAMD2B, GREM2, GRM8, GRPEL1, GRPR, GRSF1, GYG2, HAMP, HAND1, HAPLN1, HAX1, HDAC9, HECW1, HEPH, HEY1, HIGD1B, HINT1, HK1, HMMR, HNF4A, HOMER3, HOPX, HOXB1, HOXB3, HOXB5, HOXB7, HOXC10, HOXC6, HOXC8, HOXD9, HPCAL1, HPRT1, HPX, HS3ST2, HS3ST6, HSD11B1, HSD17B2, HSPB3, HSPG2, HSPH1, HTR2A, HTR3A, HUNK, IARS2, IBSP, ICAM1, ID1, ID2, IFNA5, IFNB1, IFT57, IGF1, IL12B, IL16, IL1RAPL2, IL25, IL33R, IL7, IMPDH2, INHA, INHBA, IPMK, IQCC, ITGA9, ITGB1BP1, ITGBL1, ITIH1, JAM3, KALRN, KAZALD1, KBTBD11, KCNA4, KCNB2, KCNJ1, KCNJ4, KCNJ6, KCNK3, KCNK5, KCNN1, KCNN3, KCNV1, KDR, KHDRBS2, KHDRBS3, KHK, KHSRP, KIAA0319L, KIF25, KIFC1, KIFC3, KIRREL3, KLHDC3, KLHL2, KLHL26, KLK11, KLK12, KLK3, KLK6, KLK7, KPTN, KREMEN1, KRT36, KRT38, KRT83, KRT9, KRTCAP3, KTN1, LAD1, LAMA4, LCMT2, LCN10, LDLRAP1, LECT2, LGALS13, LGR5, LIAS, LIF, LIN7B, LIN9, LLGL1, LMO4, LMOD1, LNPEP, LRIG2, LRRC19, LRRC20, LRRC8E, LRTM1, LSM3, LTAP1, LTBP1, LUZP4, LY6H, LYRM1, LYVE1, MAGEB3, MAGEC2, MAGEC3, MAGED1, MAGEH1, MALL, MAOA, MAP9, MARCKS, MARVELD1, MAT1A, MATN3, MBD1, MBD6, MBP, MCF2, MCM6, MCTS1, MDH1, MDM4, MED27, MEF2C, MELK, MEPE, MET, METTL14, METTL2A, METTL5, MFAP5, MGP, MGST3, MIP, MKKS, MLPH, MMD, MMP11, MMP12, MMP13, MMP14, MMP2, MMP20, MOAP1, MOGAT2, MOSMO, MOSPD3, MRC2, MRGPRF, MRPL15, MRPL33, MRPL48, MRPS28, MRPS33, MS4A12, MST1R, MSTN, MSX2, MTIF2, MTIF3, MTMR9, MTR, MUC1, MUC20, MUSK, MYBL2, MYBPC1, MYF6, MYH7, MYL1, MYL3, MYL7, MYO15A, NAGS, NAPSA, NBPF3, NCALD, NCR2, NDN, NDST1, NDUFA13, NDUFA7, NDUFA8, NDUFA9, NDUFAB1, NDUFB1, NDUFB2, NDUFB3, NDUFB5, NDUFB9, NDUFC1, NDUFS3, NEK11, NEK8, NELL1, NENF, NEUROD2, NEUROD6, NHERF4, NID2, NLGN3, NLRP2, NMB, NMBR, NMU, NNAT, NOS1AP, NOTCH4, NPFFR1, NPHS1, NPHS2, NPPA, NPY, NPY1R, NPY5R, NR2E1, NR4A3, NR5A2, NRG1, NRGN, NRL, NSUN6, NT5DC3, NTF3, NUBP2, NUDT9, NXF1, OCRL, OLFML1, OLFML2A, OLFML3, OLIG2, OPN3, OR12D2, OR12D3, OR1A1, OR1A2, OR1G1, OR2B2, OR2C1, OR2W1, OR3A1, OR3A3, OR51E2, OR7A17, OSBPL1A, OTOP2, OVGP1, OVOL2, OXSM, P2RY1, P2RY6, PABIR1, PACRG, PAK3, PAM, PAPLN, PAPSS1, PARD6A, PATL2, PAX7, PAX8, PCDH7, PCDH8, PCDHB11, PCF11, PCGF5, PCMTD1, PCSK1, PCSK9, PDCD10, PDCD5, PDE2A, PDE6A, PDE6G, PDE8A, PDE8B, PDGFB, PDGFC, PDGFRB, PDK1, PDLIM3, PDZRN3, PEX19, PEX5, PEX7, PFAS, PFKFB2, PFKP, PGK2, PGR, PHKG1, PHYH, PIGK, PIGR, PIK3R1, PIP, PIP5K1C, PITX3, PIWIL1, PIWIL2, PIWIL4, PKD2L1, PKDREJ, PKIA, PKIG, PKNOX1, PLA2G2A, PLA2G4A, PLA2G4C, PLAAT1, PLAAT5, PLCXD2, PLD2, PLK2, PLS1, PLXDC1, PMFBP1, PMPCB, PMS1, PNLIP, PNMT, PNOC, POLQ, POLR1B, POLR2I, POMT2, PON1, PON3, POU1F1, POU2F1, PPA1, PPARGC1A, PPEF1, PPFIBP1, PPID, PPP1R7, PRAM1, PRAMEF12, PRELP, PRKAA1, PRKAR2B, PRM1, PRM3, PROZ, PRPF38B, PRPH2, PRPS2, PRR15, PRRG3, PRSS12, PRSS23, PRSS3, PRSS36, PSD, PSG1, PSMA3, PSMB2, PSMD10, PSMD6, PSMD8, PSORS1C1, PSRC1, PTER, PTGES, PTGES2, PTH2R, PTMA, PTP4A1, PTPRH, PTPRJ, PTPRN2, PTPRT, PTS, PTTG1, PURB, PWP1, PXK, PYDC1, PYGO2, PYY, RAB11FIP5, RAB17, RAB22A, RAB36, RAB3GAP1, RABL2A, RAD1, RAD18, RAD51C, RAI2, RANBP1, RAP2A, RARRES1, RASA2, RASAL1, RASL11B, RAVER1, RB1CC1, RBKS, RC3H1, RCN2, RCOR2, RCVRN, REEP1, REEP5, REM1, REPS2, RET, RFTN1, RGL4, RGS13, RGS16, RGS20, RGS4, RGS6, RGSL1, RHBDF1, RHEB, RIBC2, RIN1, RLBP1, RLN1, RNF11, RNF128, RNF168, RNF39, RNF6, RNMT, ROBO4, ROM1, ROR2, RPE65, RPL18A, RPP38, RPRM, RPS4X, RRAGA, RRH, RS1, RTN2, RUFY2, RWDD1, S100A1, S100A13, S100A14, S100A3, S100G, S100PBP, SAMD8, SASH1, SBNO1, SCARA5, SCARF2, SCML2, SCN5A, SCRG1, SCTR, SCUBE2, SDHC, SDS, SEC14L2, SEC14L5, SECISBP2, SELE, SEMA3A, SEMA3C, SEMA4F, SEMA6C, SENP1, SERPINB3, SERPINB5, SERPINB7, SERPIND1, SERPINE1, SERPINF1, SERPINF2, SERPINH1, SETD3, SFTPB, SGK2, SH2D4A, SH3BP4, SH3YL1, SHC2, SHD, SHISAL1, SI, SIGLEC6, SIN3B, SLC10A1, SLC11A2, SLC13A1, SLC13A3, SLC17A3, SLC19A3, SLC1A7, SLC22A14, SLC22A2, SLC22A8, SLC25A13, SLC25A21, SLC26A4, SLC2A1, SLC30A3, SLC38A4, SLC39A2, SLC46A2, SLC5A1, SLC5A6, SLC5A7, SLC6A13, SLC6A4, SLC6A5, SLC7A1, SLC7A10, SLC7A6OS, SLC9A8, SLCO1B3, SLCO1C1, SLCO2B1, SLCO4A1, SLN, SMC2, SMCP, SMIM29, SMO, SMPX, SMYD2, SMYD3, SNAI1, SNX29, SNX4, SNX7, SNX8, SOAT1, SOD1, SOX10, SOX13, SOX5, SP5, SPACA3, SPAG7, SPATA2, SPC25, SPECC1, SPEN, SPG21, SPHK1, SPINK5, SPINT3, SPMAP2, SPO11, SPPL3, SPRY4, SRP14, SRRM2, SS18L1, SST, SSX3, ST3GAL4, STAB2, STARD13, STARD9, STAT6, STAU2, STEAP1, STOML1, STRA6, STRAP, STX1A, STX6, STXBP6, STYX, SUB1, SULF1, SULT2A1, SUMO1, SUV39H1, SYDE1, SYNJ2, SYNPO2L, TAC3, TACR1, TAF3, TAF4B, TAOK1, TARDBP, TAS2R1, TASP1, TBC1D4, TBC1D8B, TBX4, TBX6, TCF21, TCFL5, TCP11, TEAD4, TEX13B, TFAP2C, TFAP2E, TFAP4, TFG, TFPT, TG, TGM1, THBS4, TIMM10, TIMM17B, TLE1, TLK1, TLL2, TM2D3, TMCC3, TMED2, TMED8, TMEFF2, TMEM102, TMEM126B, TMEM14A, TMEM150A, TMEM150B, TMEM186, TMEM41B, TMEM42, TMEM70, TMLHE, TMPRSS2, TMPRSS5, TMPRSS6, TNFRSF12A, TNPO2, TNRC6A, TNRC6C, TOMM20, TOMM34, TOR1AIP2, TOX, TPCN1, TPM3, TPMT, TREM2, TRHR, TRIM15, TRIM36, TRIM52, TRIM65, TRIP10, TRPA1, TRPC4, TRPM4, TSC22D1, TSNAXIP1, TSPAN13, TSPAN6, TTF1, TTK, TXNDC12, TYR, UBE2N, UBE2NL, UBE2V2, UBQLN2, UFSP2, UGCG, UGP2, UGT2B17, UHMK1, UQCRB, UQCRC1, URM1, USP24, USP29, USP3, VAMP1, VBP1, VCAM1, VGF, VGLL1, VIP, VIPR2, VPS18, VTCN1, VTI1A, VWCE, VWF, WDFY2, WDR37, WDR44, WFDC2, WNT10B, WNT5A, WNT7B, WT1, XRCC4, XRCC6, YWHAH, ZBTB37, ZC3H8, ZC3HC1, ZCCHC8, ZFP64, ZFYVE27, ZKSCAN3, ZMYND10, ZNF214, ZNF215, ZNF234, ZNF268, ZNF296, ZNF331, ZNF350, ZNF365, ZNF397, ZNF431, ZNF440, ZNF493, ZNF576, ZNF580, ZNF597, ZNF606, ZNF626, ZNF630, ZNF641, ZNF687, ZNF713, ZNF800, ZNFX1, ZNRF4

Column: Table_3.XLSX-MDD-BP_PBMC_cyan-Table_S3_MDD-BP_PBMC_cyan_module_genes
Caption: kME| > 0.8 to screen genes in tissue-specific modules (Supplementary Figures 2, 3 and **Supplementary Table 3**)  Click here for additional data file
Genes (297): ABHD3, ABO, ACBD3, ACVR1, ACVR1B, ADAM15, ADAM21, ADAMTS4, ALDH2, ALDH9A1, ALMS1, ANGEL1, AP3D1, APOC3, ARL4C, ATAD3A, ATG3, ATOX1, ATR, BCCIP, BECN1, BTG2, BTN2A1, BUB3, C12orf56, C17orf58, C2CD2L, C6orf136, CABCOCO1, CACNA1C, CAPZA2, CAVIN2, CCT5, CD300LF, CDH1, CDK6, CEP152, CEP350, CFDP1, CLPS, COG4, COLQ, COMMD9, COQ2, CPNE3, CRABP1, CREBL2, CSDC2, CSTB, CUTC, CYLD, CYP39A1, DBF4, DEK, DHRS3, DHX34, DLD, DNAI2, DNAI7, DNAJB1, DNAJC15, DNAJC9, DNMT1, DPYD, DSPP, DTX2, DUSP9, EEF1G, EIF4B, ELL2, ENTPD4, EPHA1, EPHB4, FAM89B, FOXB1, FRAT2, FRMD4A, FZD2, GCNT2, GJC2, GNA15, GOT1, GSPT2, GSTM5, H1-5, H2AC25, H2AC6, HARS2, HCST, HDAC5, HDAC6, HEMK1, HIGD2A, HIRA, HOXA6, HSPE1, IDH2, IER3IP1, IFNAR2, IGF1R, IL20RA, IL9R, IMP4, IQCE, JPT1, KARS1, KCNH2, KCNK16, KPNA1, LAIR2, LANCL3, LARP1, LDLR, LENEP, LEP, LHFPL2, LPIN1, LRP3, LSM14A, MALT1, MAP3K12, MAP4K4, MARK4, MCCC1, MCOLN2, MDFIC, MEA1, MED24, MFN2, MFSD1, MICAL3, MIF, MMP15, MRE11, MRPL16, MRPS18A, MRPS7, MTDH, MTF2, NAALADL1, NAB2, NAGA, NECAP2, NFKBIA, NIT2, NOL11, NOP53, NOS3, NR1H2, NRN1, NXT2, OFD1, OGA, OPTN, OXSR1, PAEP, PAFAH2, PDE3B, PDE5A, PDGFRL, PEA15, PECAM1, PEF1, PEX6, PHLDB3, PIK3AP1, PLAAT4, PLCL2, PLD4, PLEKHG4, PLPBP, PLXNB2, PNPLA4, POLM, POLR1C, PPRC1, PRMT2IP, PRODH2, PSAP, PSEN2, PSMC3, PSMD7, PZP, QNG1, RAB11A, RAB11FIP1, RAB33A, RAB40A, RABGAP1L, RAD9A, RBM12B, RBM6, RCL1, REDIC1, RENBP, REV3L, RGL2, RHBDF2, RIOK3, RNF187, RPL31, RPL35A, RPL4, RYBP, SAE1, SAFB2, SAMM50, SCPEP1, SF3A3, SH3TC1, SIDT2, SIPA1L1, SLC20A2, SLC22A16, SLC26A2, SLC35E2B, SLC4A2, SLC5A8, SLC9A5, SMNDC1, SNAPC1, SNTB1, SNX2, SNX27, SOX21, SPEM2, SPINT2, SPOCK2, SPRR1A, SSBP2, SSH1, SSR1, STARD7, STK3, SUPT4H1, TAF6L, TAF7, TAS2R10, TBC1D5, TBK1, TCF3, TESK1, TEX55, TGFBRAP1, THRA, THY1, TIMM8B, TMC5, TMEM158, TMEM33, TMEM87A, TNFRSF10D, TNFSF15, TNNC1, TOB2, TOP2A, TOPORS, TOR1A, TOX3, TRAM1, TRAPPC6A, TSC22D4, TSKS, TSPYL2, TTF2, TUBD1, TULP1, UBAP2, UBE2O, UBE2Q1, UCKL1, UFC1, USE1, USH1G, USP9X, VKORC1, VWA1, WASHC4, WDR59, WEE1, XPO4, XPOT, YARS2, ZBED4, ZBTB17, ZC3H11D, ZCCHC2, ZDHHC7, ZER1, ZMYM1, ZNF468, ZNF646, ZNF672, ZNF674, ZNF683, ZNF696, ZNHIT1

Column: Table_4.XLS-MDD_SNP-Unnamed_4
Caption: 36 GWAS studies on MDD and 51 studies on BP were included and listed (**Supplementary Table 4**)  Click here for additional data file
Genes (554): ACADS, ACOD1, ACTL8, ACTR5, ACVR1B, ADAM12, ADAMTS16, ADAMTS19, ADAMTS2, ADARB1, ADCY2, ADCYAP1R1, ADGRE2, AGBL4, AGPAT4, AK3, AK8, AKAP6, AMBRA1, AMIGO1, ANK3, ANKRD27, ANO4, ANO5, ANO8, AQP3, AQP7, ARB2A, AREL1, ARFGEF2, ARHGAP15, ARHGAP21, ARHGAP8, ARHGEF10L, ARL3, ARL5B, ARRDC4, ASCC3, ASIC2, ASTN2, ASXL3, ATCAY, ATP2A2, ATP6V1B2, ATXN7L2, B3GLCT, B4GALNT4, BAG5, BCAR3, BCL11B, BRINP3, BSN, BTN1A1, C1orf53, C3orf70, C6orf89, CABP1, CACNA1C, CACNA1E, CACNA1I, CACNA2D1, CACNB2, CADM1, CAMTA1, CAP1, CAPN15, CAPRIN1, CARF, CASP4, CASP8AP2, CATSPERD, CCBE1, CCDC148, CCDC170, CCDC34, CCDC73, CCND2, CCSER1, CD276, CDC42BPB, CDCA2, CDH8, CDH9, CDK10, CDK8, CELF4, CHD7, CHRNA3, CIRSR, CLCC1, CLDN5, CLEC17A, CLHC1, CLN5, CNIH4, CNNM2, CNNM4, CNOT4, CNTLN, CNTN4, CNTN5, CNTNAP1, COLEC12, COP1, CPM, CPSF6, CREB5, CRISPLD2, CRTAP, CSMD1, CTTNBP2, CYP7B1, CYTH1, DAGLA, DCC, DCDC1, DCHS2, DCLK3, DENND1A, DENND1B, DGKB, DMD, DMRT1, DMTF1, DNAH11, DNAH6, DNAJC10, DNAJC7, DPP10, DRD2, DSCAM, DVL3, EBF2, EIPR1, ELAVL4, EMILIN3, EMP1, ENO4, ENOX1, ENTREP2, EPB41L4A, ERBB4, ERLEC1, ESR1, ESR2, ESRRG, EXD3, EYS, FAAH, FADS2, FAM120A, FAM13A, FAM170A, FASN, FAT1, FAT4, FBLN5, FBXO11, FBXO28, FCGR2A, FER, FGF19, FGFR1, FHDC1, FHIT, FMN1, FOXN2, FOXP2, FRZB, FST, FSTL5, FTO, FYCO1, GABRB1, GALNT18, GID4, GIGYF2, GLO1, GLT8D1, GMPR, GNA12, GNAI3, GPHN, GPR61, GPR75-ASB3, GRIK1, GRIK2, GRIN2A, GRM3, GRM5, GRM7, GRTP1, GSDME, H2BC4, H4C4, HACE1, HAPLN1, HCN1, HDAC4, HLA-DMA, HLA-DMB, HLA-E, HOMER1, HS6ST3, HSPE1-MOB4, HTR1A, IGSF9B, IL1R1, IL1R2, IL2, IL21, IMMP2L, ING1, INSYN1, ITGA11, ITIH3, ITPR2, ITPRIPL1, IWS1, JUP, KCNB1, KCNH5, KCNH8, KCNQ3, KCNQ5, KCTD13, KCTD15, KDM2B, KDM3B, KIAA1217, KIAA1671, KIF21B, KIF5C, KIFC1, KIZ, KLF7, KLF9, KLHDC7A, KLHDC8B, KMT2A, KRABD3, L3MBTL2, LAPTM4A, LARGE1, LHPP, LILRA1, LIN28B, LMAN2L, LMO2, LORICRIN, LPIN3, LRFN5, LRP1B, LSM14A, LTBP2, LTO1, LY75, LY75-CD302, LYSMD2, MAB21L4, MAD1L1, MAK, MAML3, MANBA, MARCHF2, MARK2, MARK3, MCMBP, MEGF11, METTL9, MFGE8, MFSD2A, MGAT4B, MGAT4C, MICAL2, MKLN1, MOB4, MPHOSPH9, MRM2, MRPL14, MRPL48, MS4A1, MS4A13, MSRA, MUC21, MUC5B, MUCL3, MYH13, MYH15, MYO10, MYO18A, MYO7B, NAA40, NAALADL2, NALCN, NBAS, NCALD, NCAN, NCBP3, NCKIPSD, NCMAP, NCOA5, NDC80, NEB, NEGR1, NEURL1, NEUROD6, NFAM1, NGEF, NKAIN2, NKX3-1, NLGN1, NLN, NLRP9, NOL4, NOX4, NPAS3, NR4A2, NRDC, NRG1, NRGN, NRP1, NRXN1, NSUN4, NT5C2, NTRK2, NTRK3, NTS, NVL, NXPH4, OLFM3, OLFM4, OPA1, OPCML, OR14J1, OR2T12, OR5V1, ORAI1, OSBPL3, OTUD7A, OTUD7B, PAK5, PALB2, PARP11, PARP15, PAX5, PAX7, PCARE, PCDH15, PCDH9, PCDHA1, PCDHA2, PCDHA3, PCDHA4, PCDHA5, PCDHA6, PCLO, PCMTD1, PCSK5, PDE4B, PDGFC, PECAM1, PER1, PFDN1, PGBD1, PGLYRP3, PHF21B, PHF3, PHOSPHO2-KLHL23, PI16, PIEZO2, PIPOX, PKD1, PKLR, PLCB1, PLCG1, PLCL1, PLEK2, PLS1, PLXNC1, PMFBP1, POP5, PPP1R13B, PPP1R16B, PPP1R21, PPP2R2B, PRPF3, PRR5-ARHGAP8, PTBP2, PTCH1, PTPRD, PTPRF, PTPRG, PXDNL, QSER1, RAB27B, RASGEF1A, RASGRP1, RBFOX1, RBMS3, RCL1, RCOR2, RERE, RFPL4A, RGS6, RHBDL2, RIMS1, RNF103-CHMP3, RNF19A, RNF213, RPS19BP1, RPS3, RPS6KL1, RPTOR, RSPH14, RSRC1, RSU1, RTN1, RTN4, SAMD3, SASH1, SCAMP1, SDC1, SDHC, SEMA3A, SEMA6D, SEPHS1, SERPINA1, SERPINA2, SEZ6, SF3B1, SFPQ, SGCG, SGCZ, SHC4, SHISA9, SHMT2, SLC17A6, SLC25A37, SLC2A8, SLC30A2, SLC30A9, SLC6A6, SLC6A7, SLTM, SMARCA2, SMIM40, SMYD3, SNAP91, SNORC, SNRNP200, SNX4, SORCS3, SORT1, SOX5, SOX6, SP4, SPAG16, SPATA33, SPPL3, SPTBN2, SRPK2, SRXN1, SSB, ST3GAL1, STAG1, STAG3, STARD9, STK4, SYNE1, SYNE2, SYNPR, SYT4, SZT2, TAL1, TARS1, TCAIM, TCF15, TCF20, TCF4, TCL1B, TENM2, TENM4, TENT2, TES, TEX2, TFEC, THAP12, THOC1, THOC7, THSD4, TIGAR, TLL2, TLR4, TMEM106B, TMEM150B, TMEM161B, TMEM219, TMEM229A, TMEM229B, TMEM258, TMPRSS5, TOGARAM2, TRAF3, TRAPPC9, TRHDE, TRIM2, TRIM26, TRIM55, TRIM63, TRIM8, TRIO, TRIP11, TRMT61A, TRPC1, TRPM3, TRPS1, TSC2, TSPAN33, TSPAN9, TUBGCP6, UBD, UBE2G1, UNC13D, UNC5C, USP3, UST, VCAN, VPS45, VRK2, WARS2, WASF3, WBP2NL, WNT11, WWOX, ZBTB34, ZCCHC14, ZCCHC7, ZDHHC7, ZFPM2, ZHX3, ZMIZ1, ZMYM4, ZMYND8, ZNF354C, ZNF366, ZNF385C, ZNF502, ZNF536, ZNF804A, ZPLD1, ZSCAN12, ZSCAN31, ZZEF1

Column: Table_4.XLS-BP_SNP-Unnamed_4
Caption: 36 GWAS studies on MDD and 51 studies on BP were included and listed (**Supplementary Table 4**)  Click here for additional data file
Genes (648): AACS, ABCD1, ACADS, ACTN3, ACTR5, ADAM12, ADAM19, ADAMTS14, ADAMTS16, ADAMTS19, ADAMTS2, ADAMTS6, ADCY2, ADD3, ADGRB1, ADGRE1, AIFM1, AK3, AK5, AKAP6, ALAS1, ALDH1A1, ALOX5AP, AMBRA1, AMIGO1, ANAPC7, ANK3, ANKHD1, ANKHD1-EIF4EBP3, ANKRD6, ANKS1B, ANO5, ANTXR2, ANXA1, AQP10, ARB2A, ARC, ARHGAP15, ARHGEF15, ARL3, ARNT2, ARSG, ASAP2, ASCC2, ASCC3, ASTN2, ASXL3, ATCAY, ATP2A1, ATP2A2, ATP2B2, ATP5PD, ATP6V1B2, ATP6V1G3, ATP8A2, ATP8B3, ATRNL1, AUTS2, AVEN, B3GLCT, BABAM2, BAG5, BAK1, BCAS1, BCAS4, BCL11B, BICRAL, BLTP1, BPI, BRI3BP, BRINP1, BTN2A1, BTN3A1, BTN3A2, C12orf76, C1orf53, C2orf69, C6orf89, CACNA1B, CACNA1C, CACNA1E, CACNA1I, CACNA2D1, CACNA2D2, CACNA2D3, CACNB2, CACNB3, CADM2, CALB2, CAMK1D, CARF, CARMIL1, CCBE1, CCDC170, CCDC34, CCDC7, CCDC73, CD276, CD47, CDAN1, CDC25B, CDH11, CDH23, CDH4, CDK10, CDK8, CELF5, CEP85L, CERS6, CFAP221, CFAP57, CGNL1, CHRM5, CHRNA3, CLASP1, CLDN11, CLEC17A, CLHC1, CLN3, CLTA, CLU, CMKLR1, CMTM8, CMTR2, CMYA5, CNKSR2, CNNM2, CNNM4, CNTN1, CNTN4, CNTN5, COA8, COL28A1, COL2A1, COL4A2, COLEC12, COMMD10, COMT, COP1, COQ10B, COX6A1, CPNE8, CRACDL, CREB5, CRYBB1, CSF3, CSMD1, CTNND2, CTSF, CTSH, CUBN, CUL4A, DCBLD1, DCC, DCHS2, DCLK3, DENND1A, DENND1B, DGKH, DHH, DIPK1A, DLC1, DLGAP2, DMD, DMTF1, DNAJC7, DOCK2, DOCK6, DPF1, DPP10, DPY19L3, DRD2, EEF1A2, EFCAB10, EFNA5, EGFL6, EMILIN3, ENOX1, ENTREP1, EPHX2, ERBB2, ERC2, ERI1, ETV5, FAAH, FADS2, FAM81A, FAT4, FBXL17, FBXO11, FBXO28, FCGR2A, FFAR2, FGF12, FGFR1, FHIP2A, FHIT, FHL2, FKBP2, FLT1, FOXN2, FOXO6, FPR3, FST, FSTL5, FTCDNL1, FTO, FYCO1, FYN, GARNL3, GFI1B, GID4, GLT8D1, GNA12, GPC6, GPR20, GPR35, GPR61, GRIK1, GRIK2, GRIK5, GRIN2A, GRINA, GRIP1, GRK3, GRM3, GRM5, GRM7, GRTP1, GSDMA, GSDME, GSN, H2AC15, H2BC9, H3C8, H4C8, HACE1, HAPSTR1, HAX1, HCN1, HCRTR2, HDAC4, HDAC5, HDAC7, HIVEP2, HLA-A, HLA-B, HLA-DMA, HLA-DMB, HLF, HNRNPC, HOMER2, HSPE1-MOB4, IDE, IFNG, IFT81, IFT88, IGSF9B, IL1R1, IL1R2, ILF3, ILRUN, IMMP2L, INPP4A, INSYN1, INSYN2B, IQCH, ITIH1, ITIH3, ITIH4, ITK, IWS1, JADE2, JPH3, KAT2B, KCNB1, KCNG1, KCNK10, KCNN2, KCNQ5, KCTD13, KDM2B, KDM3B, KDM4C, KIAA1549L, KIF21B, KIF5B, KIF5C, KIT, KIZ, KLF9, KMT2A, KMT2D, KPNA4, KRTAP5-10, KRTAP5-11, KRTAP9-7, KRTDAP, L3MBTL2, LAMP3, LAYN, LETM2, LINGO2, LMAN2L, LOC100996750, LORICRIN, LRFN5, LRP1B, LRRC3C, LYZL4, MACROD1, MACROD2, MAD1L1, MAIP1, MAP2K5, MAPK1, MAPK8IP1, MARK2, MATN1, MAU2, MCC, MCHR1, MCTP1, ME1, METTL9, MFHAS1, MOB4, MOCS3, MPHOSPH9, MRM2, MRPS33, MRTFA, MSI1, MSRA, MTFR2, MUCL3, MVB12B, MYH15, MYO16, MYO18A, MYO18B, MYO1E, MYO1G, MYO7B, MYOM2, MYOM3, MYRF, NAA40, NAALADL2, NCAM1, NCAN, NCBP3, NCKAP5, NCMAP, NEGR1, NEURL1, NFAM1, NFIA, NFIX, NGEF, NGFR, NKAIN2, NLGN1, NLRC5, NOL4, NOX4, NPAS3, NPTX1, NREP, NRF1, NRGN, NRXN3, NSUN4, NT5C2, NTRK2, NTRK3, NUMB, NXPH4, OLFM3, OPA1, OR5AU1, ORMDL3, OSBPL2, OSBPL3, OTUD7A, OTUD7B, PACS1, PAK5, PALB2, PAQR5, PARD6B, PAX5, PBRM1, PC, PCDH15, PCDHA1, PCED1B, PCLO, PCSK5, PDE4B, PDE5A, PDE7B, PDZD2, PEBP4, PECAM1, PGLYRP3, PGPEP1, PHAX, PHF8, PHOSPHO2-KLHL23, PI16, PIGW, PIK3C2A, PIM1, PIPOX, PLCE1, PLCL1, PLEC, PLXNA4, PMFBP1, POC1A, PPDPF, PPM1M, PPP1R13B, PPP1R16B, PPP1R21, PPP2R2B, PPP2R3A, PRKAG2, PRKCA, PRKCQ, PRKD1, PROM1, PRPF3, PRSS3, PRSS35, PRSS36, PSMD3, PTPRC, PTPRF, PTPRG, PTPRN2, PURB, PUS7, PXDNL, RAB27B, RAD21, RARB, RARRES2, RASAL2, RASGRP1, RASIP1, RBFOX1, RBKS, RBMS3, RBPJL, RCL1, RCOR2, RERE, RFX2, RGS6, RHEBL1, RIMS1, RIN2, RINT1, RNPEPL1, RPA1, RPGRIP1L, RPRD2, RPS19BP1, RPS6KA2, RPS6KA3, RPS6KL1, RPTOR, RSRC1, RTN1, RTN4RL1, RXRG, SAA2, SAA2-SAA4, SCAMP1, SCN2A, SCN3B, SCUBE2, SDCCAG8, SDHC, SEMA3A, SEMG1, SEMG2, SENP1, SEPHS1, SERGEF, SEZ6, SF3B1, SHANK2, SHC4, SHISA9, SHMT2, SIAE, SLAIN2, SLAMF9, SLC10A4, SLC10A7, SLC17A6, SLC25A17, SLC25A36, SLC30A9, SLC35F1, SLC35F4, SLC39A8, SLC44A2, SLC45A4, SLC4A10, SLC6A6, SLC7A14, SLC8A3, SLIT1, SLIT3, SLTM, SMARCA2, SMARCAD1, SMYD3, SNAP91, SNAPC3, SNORC, SNTB1, SNX8, SORCS3, SORT1, SOX5, SOX6, SP4, SP8, SPAG16, SPATA33, SPATC1, SPATS2L, SPDEF, SPPL3, SPTBN2, SPTLC1, SPTLC3, SRPK2, SRXN1, SSB, SSBP2, ST3GAL1, STAB2, STAG1, STARD9, STAU1, STK4, STMN4, STOM, STXBP4, SUFU, SVEP1, SYNE1, SYNE2, SYT6, SZT2, TACR1, TAFA5, TAOK2, TBC1D21, TCAIM, TCF15, TCF20, TCF4, TCF7L2, TCL1B, TDRD9, TENM2, TENM4, TES, TEX2, TFCP2L1, TFEC, THAP12, THOC1, THOC7, THRA, THSD4, TLCD4, TLCD4-RWDD3, TLE4, TLE6, TLR4, TMEM106B, TMEM108, TMEM131, TMEM132C, TMEM178B, TMEM217, TMEM219, TMEM229B, TMEM258, TMEM63C, TOP6BL, TRANK1, TRIM26, TRIM33, TRIM42, TRIM8, TRMT61A, TRPM3, TSHZ2, TSNARE1, TTBK2, TTC39B, TTLL6, TUBGCP5, TUBGCP6, UBAP2, UBE2G1, VAT1L, VIPR1, VPS13C, VPS45, WASF3, WDR49, WFDC12, WFDC5, WHRN, WNK2, WNT11, WSCD2, WWOX, XPNPEP1, YPEL1, ZBTB9, ZCCHC7, ZMIZ1, ZMYND8, ZNF219, ZNF354C, ZNF385C, ZNF385D, ZNF536, ZNF577, ZNF592, ZNF77, ZNF804A, ZPLD1, ZSCAN2, ZSCAN31, ZSWIM6, ZZEF1

Column: Table_2.XLSX-MDD-cofounding_gene-Table_S2e_Details_of_MDD_datasets_cofounding_genes
Caption: and confounding factors genes were removed while looking for tissue-specific genes (Figure 1B and **Supplementary Table 2**)  Click here for additional data file
Genes (269): ABCA8, ACACB, ACSBG1, ADAM10, ADD3, ADGRA3, AGT, AKAP6, AKR1C3, ANKRD45, ANP32E, ANXA4, APPL2, AQP1, ARHGEF6, ASCC1, ATOX1, ATP13A4, ATP2B2, B3GAT2, BAZ1A, BAZ2B, BBLN, BBOX1, BCL11A, BDH2, BEGAIN, BID, C1orf115, CA10, CALB1, CALM3, CAMKK2, CANX, CAPN2, CAPN3, CASC3, CBR1, CCDC14, CCT2, CD164, CD9, CDK11A, CDK16, CGREF1, CHD5, CHUK, CMC2, CMTM7, CNIH1, CPED1, CPNE6, CRH, CSRP1, CX3CL1, CYP46A1, DARS1, DDN, DDR1, DDX60, DGKZ, DGLUCY, DLG3, DNAJB5, DOCK10, DUSP3, EFEMP1, EHD3, ELOVL1, ENDOD1, ENPP2, ENTREP1, ERLIN2, ETNPPL, EVI2A, F5, FA2H, FADS1, FAM107A, FAM131A, FBXO41, FNBP1, FRMPD2, GABRA5, GARRE1, GFAP, GFPT1, GJA1, GNAI3, GNG12, GPC5, GPR137B, GPR37, GPRC5B, GRAMD1C, GRAMD2B, GRIK1, H1-3, H1-4, H2BC12, H4C2, H4C3, HAUS4, HBP1, HEBP2, HEY2, HOMER2, HPCA, HPSE2, HSPA2, ID4, IDH2, IL17RB, IQSEC2, ITPKA, ITPKB, ITPR2, ITPRID1, ITPRID2, KANK1, KCNJ10, KCNK3, KCNN3, KCNV1, KDM5A, KDM6A, KIAA1958, KLK6, LAMA1, LAMP2, LARGE1, LDLRAD4, LEPROT, LGALS3, LIPA, LIPT1, LITAF, MAG, MAGT1, MAL, MAOB, MAP4K5, MAT2A, MEIS1, METTL18, MLIP, MMD, MOG, MRPL9, MTUS1, MYBL1, MYRF, N4BP2L2, NAPG, NCAM1, NEK1, NETO2, NKAIN3, NMU, NNAT, NOC3L, NOS1AP, NPAS2, NPC1, NPL, NPTX2, NRGN, NTRK2, OLFM1, PAMR1, PBX1, PCDH7, PDE2A, PDE8A, PDGFC, PDLIM5, PIK3R1, PIR, PLAAT4, PLLP, PLPP3, PLSCR4, PLXNB1, PMP2, PMP22, POLDIP2, POU2F1, PPARGC1A, PPEF1, PPIF, PPP2R2B, PRDX6, PRKCB, PRKCD, PRODH, PROSER1, PSEN1, PTHLH, PTPRR, PTTG1IP, QDPR, QKI, RAB15, RAB31, RASL11B, RBM7, RESF1, RGS12, RHOBTB3, RHOQ, RITA1, RPS15A, RSRP1, RTN4, RYR1, SALL1, SALL2, SDC4, SELENOP, SGK1, SHANK2, SLC14A1, SLC17A7, SLC25A13, SLC25A18, SLC25A24, SLC31A2, SLC39A12, SLC6A11, SLC6A9, SLC7A11, SLCO2B1, SLITRK2, SORT1, SOX9, SPARCL1, SPATA13, SPON1, SPP1, SREBF1, SRSF7, SSR1, ST18, STYK1, SWAP70, SYNGR3, SYPL1, SYT11, SYT17, TAX1BP3, TBC1D12, TBCCD1, TF, TJP2, TLN2, TMEM123, TMEM255A, TMEM59, TOX, TPD52L1, TRAM1, TTF2, UGT8, VEZF1, VIP, VWF, ZBTB6, ZCCHC8, ZNF536

Column: Table_2.XLSX-BP-cofounding_gene-Table_S2f_Details_of_BP_datasets_cofounding_genes
Caption: and confounding factors genes were removed while looking for tissue-specific genes (Figure 1B and **Supplementary Table 2**)  Click here for additional data file
Genes (184): ACP1, AFG3L2, ALAS1, ALDH6A1, APOO, ARFGEF1, ARPC5L, ASMTL, ASNS, ATP5F1A, ATP5MC3, ATP6V1B2, ATXN10, AZIN1, BBLN, BCL2L2, BECN1, BTN2A1, CAB39, CALB1, CAST, CCK, CCND2, CCT2, CCT4, CD24, CD99, CDK2AP1, CHGB, CLTC, CMAS, COG8, COL21A1, COPS4, COX5A, COXFA4, CRH, CRYM, CSTF1, CUL4A, CYP46A1, DDX1, DDX11, DDX3Y, DNAJB5, DOCK3, DSTN, DUSP12, DYNC1I1, DYRK2, ECE1, EIF1AY, ERP29, FAM107A, FBXO9, FEM1B, FHL2, G3BP2, GAD1, GLOD4, GLRB, GPKOW, GRIK1, GRSF1, HINT1, HNRNPA0, HPRT1, HSPA12A, IMMT, IMPA1, INPP4A, IPO5, ISCA1, ITFG1, ITPKB, KDM5D, KDM6A, KHNYN, KIFAP3, KLC1, LAMTOR5, LGALS3, LIMS1, LRPPRC, LRRC32, LRRC8B, MAD2L1BP, MAP2K1, MAP2K4, MCTS1, MDH1, MDH2, ME3, MKKS, MMADHC, MOAP1, MRPL15, MRPL17, MRPL46, MRPS11, MRPS7, NARS2, NDUFA9, NDUFAB1, NDUFB6, NDUFC2, NDUFS2, NDUFS4, NECAP1, NELL1, NLGN4Y, NMNAT2, NPY, NR1D1, PAFAH1B1, PAM, PCDH11X, PCSK1, PDCD6, PJA1, PLAAT4, PLCD1, PLCXD1, PNMA1, PNMA8A, PNOC, POP4, POU2F1, PPID, PPP1R2, PRMT8, PRORP, PRPS1, PSMA3, PSMC1, PSMD7, PTPRO, PUDP, PVALB, PWP1, PXN, QRSL1, RAN, RARS1, RIT2, RPS4Y1, RRAGA, S100A13, SASH1, SCG2, SDF2, SDHB, SLC1A1, SLC25A12, SLC25A4, SLC25A5, SLC35B1, SLC6A15, SLC9A6, SNCA, SOD1, SRPRB, SST, STOM, STX7, TCF12, TENT4A, TIGAR, TIMM17A, TMBIM6, TMEM70, TOMM20, TOX, TUBA4A, TUSC3, UCHL1, UQCRFS1, USO1, USP9Y, UTY, VDAC1, VIP, ZBED1, ZFX
